Paper: PMC5085032
Source: Rummagene, which extracts columns of genes from supplementary tables. Genes are given as human symbols even where the study used another organism, and not in the table's order.

Column: pgen.1006367.s004.docx-0-Locusa
Caption: the female only analysis (OR = 1.99, P = 8.16 × 10−7, S2 Fig, **S1 Table**)  Association of SNPs selected for follow-up in ARCADIA and PPS3 case control analyses.SNP, Single Nucleotide polymorphism; Chr, Chromosome; EA, Effect allele; OR, Odds-Ratio; CI, Confidence Intervalle. aFor genic SNPs, the relevant gene is listed; for intergenic SNPs nearest upstream and downstream genes are listed. bSNPs added despite a P value in the discovery stage were above the threshold given their location in or near PHACTR1, the most associated locus.(DOCX)  Click here for additional data file
Genes (8): IGSF3, LAMA5, LRRC4C, NAGPA, PHACTR1, SERPINA1, SLC37A1, TSPAN3
